Gene lists read by software from the paper's tables and supplementary files (Rummagene). Names were converted to human gene symbols, whatever the organism studied; row order is not kept.

Genes (5): IL10, IL2, IL4, IL5, IL6
Column: 10875_2011_Article_9522.nxml--Cytokines
Caption: IL-2, IL-8, and IFN-γ when comparing RRMS patients at baseline with healthy controls (Table **II**)  Levels of cytokines in RRMS patients (baseline) compared to controlsIL-1αIL-1βIL-2IL-4IL-5IL-6IL-8IL-10

Paper: PMC3155864
